Gene lists read by software from the paper's tables and supplementary files (Rummagene). Names were converted to human gene symbols, whatever the organism studied; row order is not kept.

Genes (5): JADE1, KAT14, KAT2B, PHF20, ZEB2
Column: life-14-00060.nxml-Table_3-Gene

Paper: PMC10821360
